Paper: PMC4022079
Source: Rummagene, which extracts columns of genes from supplementary tables. Genes are given as human symbols even where the study used another organism, and not in the table's order.

Column: 1478-811X-12-26.nxml--Unnamed_0
Caption: DNA was not detected in **1**  Marker expression on EV surface, shown by GUAVA FACS analysisCD73CD105CD90CD44CD29CD31CD81CD63
Genes (7): PECAM1 CD63 CD44 THY1 NT5E CD81 ITGB1
